Gene lists read by software from the paper's tables and supplementary files (Rummagene). Names were converted to human gene symbols, whatever the organism studied; row order is not kept.

Genes (6): CCL2, EGR1, ICAM1, IGFBP5, IL6, PFKFB3
Column: 41419_2022_4803_MOESM1_ESM.docx-1-Primer_Human
Caption: groups were harvested for subsequent assays. The siRNA sequences used are shown in Table **S1**  Supplementary Material

Paper: PMC9007962
